Source: Rummagene, which extracts columns of genes from supplementary tables. Genes are given as human symbols even where the study used another organism, and not in the table's order.

Genes (23): ACTG1, ALDOA, ARG1, AZGP1, CDSN, DCD, ECM1, ENO1, FABP5, GAPDH, H2BC15, HBA1, HSPA5, LCN1, MYH9, PIP, RPL13, RPL18, S100A8, S100A9, SBSN, SERPINB12, VIM
Column: 18_2024_5414_MOESM1_ESM.docx-0-Protein_names

Paper: PMC11387566
